Paper: PMC9622874
Source: Rummagene, which extracts columns of genes from supplementary tables. Genes are given as human symbols even where the study used another organism, and not in the table's order.

Column: 41598_2022_Article_22822.nxml--MRNAs_P
Caption: indicates that HMOX1, NOS3, PPARG, and TNF are upregulated in both diseases, while INSR, SLC**2**  mRNAs interpretationHMOX1INSRNOS3PPARGSLC2A4SOD2TNF
Genes (8): HMOX1 INS INSR LEP NOS3 PPARG SOD2 TNF

Column: 41598_2022_Article_22822.nxml--mRNA
Caption: indicates that HMOX1, NOS3, PPARG, and TNF are upregulated in both diseases, while INSR, SLC**2**  mRNAs interpretationHMOX1INSRNOS3PPARGSLC2A4SOD2TNF
Genes (7): HMOX1 INSR NOS3 PPARG SLC2A4 SOD2 TNF
